Paper: PMC13661697
Gene lists read by software from the paper's tables and supplementary files (Rummagene). Names were converted to human gene symbols, whatever the organism studied; row order is not kept.

Column: v1.xml-Table_1-Sample_identification
Genes (8): BRI3 C2 C3 C4A C5 C6 C7 OR6A2
